Paper: PMC4699913 (part 2 of 2)
Source: Rummagene, which extracts columns of genes from supplementary tables. Genes are given as human symbols even where the study used another organism, and not in the table's order.

Column: ppat.1005346.s006.xlsx-Upregulated_2-fold-Gene_symbol
Caption: total of 7,568 unique phosphosites from 2,525 proteins were quantified in the MS analyses (**S1 Table**)  A complete list of phosphosites quantified.(XLSX)  Click here for additional data file
Genes (1301): AAK1, AATF, ABT1, ACAD9, ACD, ACIN1, ACLY, ADAR, ADNP, ADNP2, AFF4, AGFG1, AHCTF1, AHDC1, AIFM1, AIM2, AKAP1, AKAP8, AKAP8L, AKNA, ALDH16A1, ALG3, ALYREF, AMFR, ANAPC1, ANAPC10, ANAPC7, ANKS1A, ANKZF1, ANLN, ANP32E, AP1S1, APOL2, APOOL, ARCN1, ARFGAP2, ARFGEF2, ARFIP1, ARHGAP11A, ARHGAP15, ARHGAP27, ARHGAP30, ARHGEF18, ARHGEF2, ARID1A, ARID1B, ARID2, ARID3A, ARID4A, ARID4B, ARIH2, ARL6IP6, ARMC1, ARMC10, ASF1A, ASF1B, ASMTL, ASPM, ASPSCR1, ATF2, ATF7IP, ATM, ATP13A1, ATR, ATRIP, ATXN10, ATXN2, ATXN2L, ATXN7, AURKA, AURKB, BACC1, BACH2, BAG6, BAHD1, BANP, BAP1, BARD1, BASP1, BAZ1A, BAZ1B, BAZ2A, BBC3, BBX, BCL11A, BCL2L13, BCLAF1, BCOR, BCORL1, BEND4, BICRA, BICRAL, BIRC5, BLM, BMS1, BNIP3L, BOD1L1, BORA, BPTF, BRCA1, BRD1, BRD4, BRD8, BRIX1, BRPF3, BRWD3, BUB1, BUB1B, BUB3, BUD31, C14orf93, C19orf47, C1orf35, C2, C2CD2L, C9orf40, CAAP1, CABIN1, CAD, CARHSP1, CARS1, CBFB, CBX3, CBX4, CBX5, CBX8, CCAR1, CCAR2, CCDC6, CCDC71, CCDC71L, CCDC86, CCDC88A, CCDC9, CCDC93, CCNB2, CCNK, CCNYL1, CCT3, CD2AP, CD74, CDC20, CDC23, CDC25C, CDC37, CDC5L, CDC7, CDC73, CDCA2, CDCA3, CDCA5, CDCA7L, CDCA8, CDK1, CDK5RAP2, CDK7, CDKN2AIP, CDS2, CDV3, CEND1, CENPB, CENPC, CENPF, CENPI, CENPN, CENPT, CEP120, CEP135, CEP170, CEP350, CEP43, CEP57L1, CFL2, CHAF1A, CHAF1B, CHAMP1, CHD1L, CHD3, CHD4, CHD7, CHERP, CHLSN, CHTOP, CIC, CIT, CIZ1, CKAP2, CKAP5, CLASP1, CLASP2, CLIP2, CLN3, CLP1, CLTA, CMTR1, CNBP, CNNM3, CNTROB, COA5, COG5, COMMD3-BMI1, COPA, COPS7A, CORO1A, CPSF1, CPSF2, CPSF4, CPSF6, CPSF7, CRAMP1, CREB1, CREM, CSE1L, CSTF2, CSTF2T, CSTF3, CTCF, CTDSPL2, CTNNBL1, CTTN, CUX1, CXXC1, CXXC5, DAP, DAPL1, DAXX, DAZAP1, DBF4, DBI, DBNL, DCAF1, DCAF11, DCAF6, DCP1A, DCP1B, DCP2, DDB2, DDI2, DDX17, DDX20, DDX21, DDX24, DDX39A, DDX39B, DDX42, DDX5, DDX50, DENR, DGCR8, DHX9, DIDO1, DLGAP5, DNAJA1, DNAJC9, DNMT1, DNMT3B, DNPH1, DNTTIP2, DOCK2, DOK3, DPF2, DPY30, DSN1, DTX3L, DUS2, DUS3L, DYNC1H1, DYNC1LI1, E2F4, E2F8, EBF1, ECT2, EEF1D, EEF2, EEFSEC, EFHD2, EHF, EHMT1, EHMT2, EI24, EIF2A, EIF2B4, EIF2S2, EIF3A, EIF3J, EIF4A3, EIF4G1, EIF4G3, EIF5, EIF5B, ELAVL1, ELF1, ELF2, ELK3, ELK4, EMD, EME1, EMSY, EP300, EP400, EPB41, EPC1, EPC2, EPN1, EPOP, EPSTI1, ERCC6L, ERF, ERI1, ESCO1, ESCO2, ESF1, ESS2, ESYT1, ETV6, EVI2B, EXOSC1, FAAP100, FAM110A, FAM111A, FAM117A, FAM241A, FAM53C, FAM8A1, FANCI, FARSA, FASN, FASTK, FBL, FBRS, FBXL20, FBXO11, FBXO28, FBXO38, FBXO5, FCHO1, FER, FGD2, FGD3, FIP1L1, FKBP1A, FKBP5, FKBP8, FLI1, FLII, FLYWCH1, FLYWCH2, FMNL1, FNBP4, FOSB, FOXJ3, FOXK2, FOXP4, FSAF1, FTH1, FTSJ3, FUBP3, FUS, FXR1, FYTTD1, G2E3, G3BP2, GATAD2A, GATAD2B, GBF1, GEMIN5, GID8, GINS2, GIT1, GLYR1, GMPS, GOLGA6A, GOLGA6L6, GON4L, GORASP2, GPBP1L1, GPKOW, GPS1, GRB7, GRIPAP1, GSK3B, GTF2I, GTF3C1, GTF3C2, GTPBP1, GTSE1, H1-10, H1-2, H1-4, H1-5, H2AX, H3-4, HAUS6, HCFC1, HCLS1, HDAC1, HDAC2, HDAC7, HDGF, HEATR1, HELZ, HEMGN, HGH1, HIRA, HIVEP1, HJURP, HLA-A, HLTF, HMCES, HMG20B, HMGA1, HMGN1, HMGN3, HNRNPA0, HNRNPA2B1, HNRNPA3, HNRNPAB, HNRNPC, HNRNPCL3, HNRNPD, HNRNPDL, HNRNPF, HNRNPH1, HNRNPH2, HNRNPH3, HNRNPK, HNRNPL, HNRNPM, HNRNPUL1, HNRNPUL2, HOMEZ, HOXB4, HP1BP3, HSH2D, HSP90AB1, HSPA2, HSPBP1, HTATSF1, HUWE1, IBTK, IFI16, IFIH1, IFIT3, IGF2BP1, IGF2BP2, IK, IKBKB, IKZF3, ILF3, ILKAP, ILRUN, INCENP, ING1, INO80D, INPP5D, INTS1, INTS12, INTS3, INTS4, INTS6, IRF2, IRF2BP1, IRF2BPL, ITPR3, IWS1, JMJD1C, JPT1, JUN, JUNB, JUND, KANSL1, KANSL3, KAT5, KAT6A, KAT7, KCTD18, KCTD5, KDM1B, KDM2A, KDM2B, KDM3A, KDM3B, KDM4B, KDM5A, KDM6B, KGD4, KHDRBS1, KHSRP, KIAA0232, KIAA1958, KIF11, KIF13B, KIF14, KIF18B, KIF20A, KIF20B, KIF22, KIF23, KIF2A, KIF4A, KIFBP, KIFC1, KLC1, KLF12, KLF16, KMT2A, KMT2B, KMT2C, KMT2D, KMT5A, KMT5C, KNL1, KNTC1, KPNA2, KPNA3, KPNA4, KPNA5, KRR1, KRTCAP2, KTN1, LAMTOR1, LARP1, LARP4B, LARP7, LASP1, LBR, LCK, LCOR, LCP1, LEMD3, LIG1, LIG3, LIG4, LIMA1, LIMD2, LIN28B, LIN37, LIN54, LIN9, LMNB1, LMNB2, LOC102724594, LRCH4, LRIF1, LSP1, LSR, LUC7L2, LYN, MACROH2A1, MAD1L1, MAD2L1BP, MAFA, MAGED2, MAP2K2, MAP2K6, MAP4K1, MAP7D1, MAPK14, MAPK1IP1L, MAPRE2, MARCKSL1, MATR3, MAVS, MBD2, MCCC1, MCM2, MCM3, MCM3AP, MCM4, MCM6, MCM9, MCPH1, MCRS1, MDC1, MECP2, MED1, MED13, MED30, MEF2B, MEF2C, MEF2D, MEN1, MEPCE, METTL16, METTL3, MFAP1, MGA, MGME1, MINK1, MIS18BP1, MKI67, MLF2, MLLT10, MNT, MORC2, MPHOSPH10, MPHOSPH6, MPHOSPH8, MPLKIP, MPND, MPZL1, MRTFA, MSH6, MSL1, MSL2, MSL3, MSTO1, MTA1, MTA2, MTA3, MTDH, MTFR1L, MTFR2, MUS81, MYBBP1A, MYBL2, MYCBP2, MYLK, MYO1C, NABP2, NAP1L4, NAPA, NASP, NBN, NCAPD2, NCAPG, NCAPH, NCAPH2, NCBP1, NCBP3, NCF1, NCK1, NCOA5, NCOA6, NCOR1, NCOR2, NDC1, NDE1, NEK2, NEK9, NELFA, NELFE, NEMP1, NEURL4, NFAT5, NFATC1, NFATC4, NFIA, NFIB, NFIL3, NFRKB, NFYA, NFYC, NGDN, NHERF1, NIFK, NIPBL, NMNAT1, NOC2L, NOC3L, NOL6, NONO, NOP14, NOP2, NOP56, NOSIP, NPAT, NPM1, NR2C1, NR2C2, NSD1, NSD2, NSD3, NSFL1C, NSL1, NSMCE3, NSMCE4A, NSRP1, NSUN2, NSUN5, NUBP1, NUCKS1, NUCLEOLIN, NUDT21, NUDT9, NUF2, NUFIP2, NUMA1, NUP107, NUP133, NUP153, NUP188, NUP210, NUP214, NUP35, NUP50, NUP98, NUSAP1, NVL, ODF2, OGA, OGFR, OIP5, ORC1, ORC2, OSBPL8, OTUD3, OXSR1, PA2G4, PABIR1, PABPN1, PACS1, PADI3, PAFAH1B2, PAICS, PAIP2B, PAK1IP1, PAK2, PALB2, PAPOLG, PARN, PARP1, PAX5, PAXBP1, PAXX, PBK, PBRM1, PBX2, PBXIP1, PCBP1, PCBP2, PCF11, PCGF1, PCNA, PCNP, PCNT, PCYT1A, PDCD4, PDS5A, PDS5B, PDZD8, PELP1, PGRMC2, PHC1, PHC3, PHF1, PHF10, PHF12, PHF23, PHF3, PHF5A, PHF6, PHIP, PI4K2A, PIAS1, PIAS3, PIAS4, PIF1, PIK3AP1, PITPNM1, PKM, PKMYT1, PKN1, PLCG1, PLCG2, PLK1, PLRG1, PLXNB2, PML, PMS2, PNN, PNPLA2, POGZ, POLD2, POLD3, POLDIP3, POLE, POLR1G, POLR2A, POLR2B, POLR3H, POM121, POU2F1, POU2F3, PPHLN1, PPIA, PPIE, PPIG, PPIL1, PPM1D, PPP1CA, PPP1CB, PPP1CC, PPP1R10, PPP1R12A, PPP1R18, PPP1R2, PPP2R5D, PPP6R1, PQBP1, PRC1, PRDX3, PRKAR2A, PRKD2, PRKDC, PRMT2IP, PROX1, PRPF3, PRPF38A, PRPF38B, PRR11, PRR12, PRR14, PRR3, PRRC2A, PRRC2B, PRRC2C, PSIP1, PSMA5, PSMC3IP, PSMD2, PSMD4, PSPC1, PSRC1, PTBP1, PTBP2, PTBP3, PTDSS2, PTGES3, PTGES3L-AARSD1, PTK2, PTPN2, PTTG1, PUM2, PUS7, R3HDM1, RAB11FIP1, RAB3GAP1, RAB8A, RABGGTB, RACGAP1, RAD17, RAD18, RAD23A, RAD50, RAI1, RANBP1, RANBP2, RANBP3, RANGAP1, RAVER1, RB1, RB1CC1, RBBP4, RBBP5, RBBP6, RBBP7, RBCK1, RBL2, RBM10, RBM12B, RBM14, RBM15, RBM15B, RBM17, RBM22, RBM25, RBM26, RBM27, RBM3, RBM33, RBM39, RBM4, RBM45, RBM6, RBM7, RBM8A, RBMX, RBX1, RC3H2, RCC1, RCC2, RCSD1, RECQL5, RELB, REPIN1, REXO4, RFC1, RFC2, RFC3, RFPL4A, RFWD3, RFX1, RFX5, RFX7, RHBDF2, RIC1, RIC8A, RIF1, RING1, RIOX1, RMI1, RNASEH2A, RNASEH2C, RNF113A, RNF169, RNF213, RNF40, RNF6, RPA1, RPL14, RPL18, RPLP2, RPRD2, RPS15, RPS20, RPS27, RPS3A, RPSA, RPUSD2, RRAS2, RRBP1, RREB1, RRP12, RRP1B, RRP8, RRP9, RRS1, RSBN1, RSBN1L, RSF1, RUNX3, SACK1D, SAFB, SAFB2, SAMD1, SAMD9, SAMHD1, SAP130, SAP18, SAP30BP, SARNP, SART1, SASS6, SCAF11, SDE2, SEC16A, SEC31A, SEC61B, SEC62, SENP1, SENP3, SENP6, SENP7, SEPTIN7, SERBP1, SET, SETD2, SETDB1, SETDB2, SETMAR, SETX, SF1, SF3A3, SF3B1, SF3B2, SF3B3, SFPQ, SGO1, SGO2, SGPP1, SH3BP1, SHCBP1, SIAH1, SIN3A, SIN3B, SIRT1, SIRT2, SIRT6, SIT1, SKA2, SKI, SKIC2, SLC2A1, SLC35B2, SLC43A2, SLC9A1, SLTM, SLU7, SLX4, SLX4IP, SLX9, SMAD3, SMARCA2, SMARCA5, SMARCAL1, SMARCB1, SMARCC1, SMARCC2, SMARCD2, SMC1A, SMC3, SMC5, SMC6, SMCHD1, SMG6, SMN1, SMTN, SNAP23, SND1, SNIP1, SNRNP200, SNRNP70, SNRPA, SNRPA1, SNRPC, SNRPD2, SNRPF, SNX2, SON, SOX5, SP100, SP110, SP140, SP140L, SP2, SP3, SPAG5, SPAG9, SPATS2, SPEN, SPIN1, SPINDOC, SQSTM1, SRCAP, SRCIN1, SRP68, SRRM2, SRRT, SRSF11, SRSF2, SRSF3, SRSF7, SSRP1, STAG1, STAMBP, STARD3NL, STAT1, STAU2, STIM1, STK11IP, STK24, STK26, STK35, STMN1, STRAP, STRN3, STUB1, SUB1, SUDS3, SUFU, SUGP1, SUGP2, SUGT1, SUMO1, SUMO2, SUMO3, SUN1, SUPT16H, SUPT6H, SUZ12, SWAP70, SYMPK, SYNCRIP, SYNE2, SYTL1, SYVN1, TACC1, TACC3, TADA2A, TAF15, TAF4, TAF5L, TAF7, TAF8, TARDBP, TASOR, TASOR2, TATDN2, TAX1BP3, TBC1D4, TCEA1, TCF20, TCF4, TCP1, TCP11L1, TERF2IP, TEX264, TFEB, TFPT, TGIF2, THOC1, THOC2, THRAP3, THYN1, TIA1, TIAL1, TICRR, TIGD1, TIMELESS, TINF2, TIPIN, TJAP1, TJP2, TK1, TKT, TMBIM1, TMCC2, TMEM11, TMEM115, TMEM201, TMEM41B, TMPO, TMSB10, TMSB4X, TNFSF9, TNRC6B, TOMM22, TOP2A, TOP2B, TOP3A, TOPBP1, TOR1AIP1, TP53BP1, TP53I11, TP53INP1, TP53INP2, TPD52, TPD52L2, TPI1, TPR, TPT1, TPX2, TRA2B, TRAFD1, TRAM1, TRERF1, TRIM24, TRIM28, TRIM33, TRIM38, TRIM41, TRIP12, TRMT1, TRMT10C, TRMT6, TRMT61A, TROAP, TRPM7, TSLIG2, TSPYL1, TSPYL2, TSSC4, TTC33, TTF1, TTF2, TTI1, TTK, TTLL12, TTN, TUBA4A, TUBB, TUBB4A, TUBG1, TWF2, UBA1, UBAP2, UBAP2L, UBE2J1, UBE2O, UBE2Q1, UBE3A, UBR5, UBXN6, UFD1, UHRF1, UHRF2, UIMC1, UNC93B1, USF1, USF2, USP10, USP11, USP13, USP19, USP20, USP36, UTP11, UTP14A, UTP18, UTP3, UTP6, VAPA, VAPB, VAV1, VCP, VGLL4, VRK3, WAC, WAPL, WBP11, WDR33, WDR4, WDR43, WDR44, WDR46, WDR62, WDTC1, WIPF1, WIZ, WNK1, WRAP53, WRNIP1, WTAP, XPC, XPO1, XRCC1, XRCC5, XRCC6, XRN2, YEATS2, YJU2, YLPM1, YTHDC1, YTHDC2, YTHDF3, YWHAE, YY1, ZBP1, ZBTB10, ZBTB21, ZBTB33, ZBTB34, ZBTB35, ZBTB44, ZBTB48, ZBTB5, ZBTB7A, ZBTB7B, ZBTB9, ZC3H11A, ZC3H12D, ZC3H13, ZC3H14, ZC3H4, ZC3H7A, ZC3HC1, ZCCHC8, ZFC3H1, ZFHX3, ZFP36L1, ZFP91, ZFR, ZHX2, ZKSCAN1, ZKSCAN5, ZMYM2, ZMYM3, ZMYM4, ZMYND11, ZMYND8, ZNF148, ZNF217, ZNF280C, ZNF281, ZNF292, ZNF316, ZNF318, ZNF326, ZNF335, ZNF384, ZNF385A, ZNF428, ZNF444, ZNF451, ZNF516, ZNF532, ZNF593, ZNF609, ZNF638, ZNF639, ZNF644, ZNF652, ZNF655, ZNF687, ZNF692, ZNF800, ZRANB2, ZSCAN21, ZSCAN29, ZYX
